Paper: PMC6416972
Gene lists read by software from the paper's tables and supplementary files (Rummagene). Names were converted to human gene symbols, whatever the organism studied; row order is not kept.

Column: 13287_2019_Article_1193.nxml--Name
Caption: Total RNA of cells was extracted using the RNA simple Total RNA Kit (DP4**1**)  Gene-primer sequences for RT-qPCRBaxBcl-2CDKN2ACDKN1AIL-6MMP1MMP13Sox9IL-1βCOLL IINanogOct-4
Genes (7): BCL2, POU5F1, MMP1, CDKN1A, CDKN2A, IL6, MMP13
